Paper: PMC12075548
Gene lists read by software from the paper's tables and supplementary files (Rummagene). Names were converted to human gene symbols, whatever the organism studied; row order is not kept.

Column: Table_1.xlsx-All_Sig_altered_genes-EnsemblID
Genes (666): A1CF ABCB1 ABCC2 ABLIM1 ABTB3 ACOX2 ACP3 ACP5 ACSF2 ACSM2A ACSM2B ACTG2 ACY3 ADAMTSL1 ADGRE1 ADGRG6 ADM2 AFM AFMID AGMAT AGXT AGXT2 AK4 ALB ALDH1A2 ALDH3B1 ALDH8A1 ALPL AMZ1 ANKRD30A ANKS4B ANO9 ANPEP AOAH AOC1 AOX1 APCDD1L APOBEC3A AQP1 AQP2 ARHGAP22 ARHGAP40 ARL4C ART5 ASAH2 ASB16 ASGR2 ASIP ASPA ASS1 ATP4B ATP6V0E2 BIRC7 BMP6 BMPR1B BOLA1 BPIFB4 BRI3 C12orf56 C1QA C1QB C1QC C1R C1orf116 C1orf210 C4A C4B C6orf52 CACNA1I CACNG1 CAPN12 CARD11 CASR CASS4 CCDC122 CCDC178 CCDC85B CCL18 CCL19 CCL20 CCL3 CCL3L3 CCL4 CCL4L2 CD14 CD163 CD180 CD1C CD4 CD84 CDC42EP5 CDH19 CDH2 CDHR2 CDHR5 CDIPT CES1 CES3 CFAP90 CFH CFHR1 CHODL CHRM4 CKM CLDN10 CLDN16 CLDN2 CLDN4 CLDN8 CLEC10A CLEC18A CLEC18C CLIC5 CLRN3 CLSTN2 CMTM3 CNN1 COL1A1 COL22A1 COL9A3 CORO2B COTL1 COX7A1 CPA3 CPAMD8 CPVL CPXM1 CPXM2 CR1L CR2 CRHBP CSF1R CSMD1 CTSC CTXN3 CUBN CXCL2 CYBB CYP11B2 CYP24A1 CYP26A1 CYP26C1 CYP27B1 CYP4A11 CYP4F3 CYP7B1 CYP8B1 DAO DAPL1 DBH DCDC2 DCN DDC DDIT4 DES DGKI DIO1 DIPK1B DLG2 DNASE1L3 DNM1 DOK4 DOK7 DPEP1 DPP10 DPYS DRD2 DUSP4 DYNLT3 EDAR EGFLAM EHF EIF3CL EIF5A2 ENPP5 ENPP6 ENTREP1 EPHA7 EPHB3 EPHB4 ERBB4 ERP27 ERRFI1 ESRRB EYA4 F12 F13A1 F2RL1 FABP3 FABP4 FAM110C FAM174C FAM184A FAM3B FAP FAT3 FBP1 FBXO2 FBXO41 FCAMR FCER1A FCGR1A FGD2 FGF7 FGFR2 FGFR4 FLT3 FMO1 FMO3 FOLR1 FOLR2 FOSB FOXI3 FOXP3 FRAS1 FREM2 FRG2C FTCD FUT6 G6PC1 GAD1 GADD45B GALNT14 GAMT GAPT GATM GBA3 GGT5 GJB1 GLB1L2 GLDC GLI2 GLIPR1 GLYAT GLYATL1 GNPNAT1 GOLIM4 GOLT1A GPD1 GPR34 GPRC6A GPRIN2 GPX3 GRAP GSDME GSTA1 GSTA2 GSTM1 GSTT2B GZMB H1-3 H2BC9 H3C1 H3C7 H4C11 H4C6 HABP2 HAO2 HAVCR1 HAVCR2 HECW1 HEPACAM2 HHAT HHLA2 HLA-DPB1 HLA-DQA1 HLA-DQB1 HLA-DRA HLA-DRB1 HLA-DRB5 HMGCS2 HMGN5 HMOX1 HNF4A HNRNPD HOGA1 HOXA9 HOXD1 HP HPD HPGD HPN HS3ST3A1 HSPB8 ICOSLG IFNA7 IGFBP2 IGFBP3 IGFBP4 IL10RA IL18RAP IL20RA IL34 IL7R INAVA IRX4 ISLR ITGB2 ITGB6 ITGB8 ITM2C IVL IYD JAK3 KCNJ1 KCNJ16 KCNK1 KCNK5 KCNK6 KCNT1 KCP KDELR3 KIRREL2 KL KLF2 KLHL30 KLK4 KNG1 KRT17 KRT19 KRT25 KRT6C KRT7 KRT83 KRT85 LAMA1 LAPTM5 LDHC LDLRAD3 LDLRAD4 LEAP2 LGALS2 LGALS9 LILRB2 LIMD2 LIMS3 LIMS4 LLPH LOC102724159 LPAR3 LPCAT2 LRP2 LRRC25 LRRC34 LRRTM4 LST1 LUM LURAP1L LY6E LY6H LY96 LYPD1 MAL2 MCTP2 MDFI ME1 MEIOC MEPE MEST MFHAS1 MFNG MGAM MGST1 MILR1 MIOX MOG MOXD1 MPEG1 MRC2 MS4A4A MS4A6A MS4A7 MSLN MT1E MT1F MT1G MT1H MT1M MT2A MYC MYH11 MYL10 MYL3 MYL5 MYO7B MYOM3 MYORG MYRF NAALADL1 NCAM1 NCF4 NDNF NEBL NELL1 NGEF NKAIN4 NLGN4Y NMRK2 NOX4 NPHS1 NPHS2 NPIPB15 NPNT NR1H4 NR2F1 NRCAM NRTN NTNG2 NUCB2 NUDT14 NUDT8 NUP210L OAS1 OR2L3 OR2L8 OR2W3 OR51A4 OR5AN1 OR5D16 OR5H15 OR6A2 ORAI3 P3H2 PADI1 PAH PCDHB2 PCDHB3 PCSK1N PDZK1IP1 PEBP4 PEMT PHLDA1 PIGR PIK3AP1 PIK3C2G PIPOX PKHD1 PKNOX2 PLA2G12B PLA2G7 PLAGL1 PLCL1 PLG PLK1 PLTP PNLIPRP1 POF1B PPM1E PPP1R3G PRF1 PRKCG PRKCQ PRODH2 PRPH2 PRRG4 PRXL2A PTGFR PTH1R PTN PTPN20 PTPRD PTPRO QPCT QSOX1 RAB3C RAB40A RBM11 RBM38 RBP4 RDH12 REG1A REXO2 RGPD2 RGPD5 RGPD6 RGPD8 RGS7 RHEX RHOH RIMS2 RNASE1 RNF144A RNF166 RNF212 RPL13A RPUSD1 RRAD RRAS RTP3 RUMY4 S100A1 S100A14 SCAMP5 SCN1B SCN4A SCNN1B SEL1L3 SERPINA1 SERPINE1 SFRP1 SH3RF2 SHISA3 SHMT1 SIGLEC1 SIGLEC6 SIK1 SLA SLC10A2 SLC12A1 SLC12A3 SLC13A1 SLC13A2 SLC13A3 SLC16A6 SLC16A9 SLC17A1 SLC17A3 SLC1A3 SLC22A11 SLC22A12 SLC22A2 SLC22A6 SLC22A8 SLC23A1 SLC27A2 SLC28A1 SLC2A2 SLC34A1 SLC34A2 SLC34A3 SLC35F3 SLC36A2 SLC39A5 SLC44A4 SLC47A1 SLC47A2 SLC4A4 SLC5A10 SLC5A12 SLC5A2 SLC67A1 SLC6A13 SLC6A20 SLC7A7 SLC9A3 SLCO2B1 SLCO4C1 SMIM10L2B SMIM22 SMOC2 SNAI3 SOCS1 SOX6 SPAAR SPANXD SPHK1 SPHKAP SPI1 SPINT1 SPMIP6 SPNS2 SPON1 SPON2 SPP1 SPRR3 SRPK3 SRPX2 SSBP1 SSC4D STAB1 STK17B STK32A STOX1 STRIP2 STYX SUCNR1 SUSD2 SYTL5 TAF7L TBC1D10A TDO2 TDRD12 TFAP2D TFPI2 THBS2 THEM6 THEMIS2 TIAM1 TIMM29 TIMP1 TINAG TMEM102 TMEM119 TMEM130 TMEM132E TMEM160 TMEM176A TMEM176B TMEM215 TMEM229B TMEM233 TMEM37 TMEM82 TMEM88 TMEM98 TMPRSS11D TMPRSS4 TMPRSS6 TMTC2 TNFRSF11A TNFRSF12A TNFRSF1B TNFRSF25 TNFSF12 TNFSF8 TOR4A TREH TREM2 TRHDE TRIM15 TRIM50 TRIM6 TRNP1 TRPM3 TRPV4 TSC22D3 TSPAN1 TSPAN18 TSPAN4 TSPO TTYH3 TUBB2B TYROBP UAP1 UBE2U UBQLN3 UBTD1 UGT1A4 UGT1A6 UGT1A7 UGT1A9 UGT2A3 UGT2B7 UGT3A1 USP2 VAMP5 VAMP7 VEPH1 VIL1 VMO1 VNN1 VSIG4 WWC1 XDH XPNPEP2 ZDHHC12 ZFHX4 ZFP57 ZNF208 ZNF556 ZNF587B ZNF99 ZNG1B ZNG1C ZNRD2 ZSCAN31

Column: Table_1.xlsx-All_Sig_altered_genes-GeneSymbol
Genes (666): A1CF ABCB1 ABCC2 ABLIM1 ABTB3 ACOX2 ACP3 ACP5 ACSF2 ACSM2A ACSM2B ACTG2 ACY3 ADAMTSL1 ADGRE1 ADGRG6 ADM2 AFM AFMID AGMAT AGXT AGXT2 AK4 ALB ALDH1A2 ALDH3B1 ALDH8A1 ALPL AMZ1 ANKRD30A ANKS4B ANO9 ANPEP AOAH AOC1 AOX1 APCDD1L APOBEC3A AQP1 AQP2 ARHGAP22 ARHGAP40 ARL4C ART5 ASAH2 ASB16 ASGR2 ASIP ASPA ASS1 ATP4B ATP6V0E2 BIRC7 BMP6 BMPR1B BOLA1 BPIFB4 BRI3 C12orf56 C1QA C1QB C1QC C1R C1orf116 C1orf210 C4A C4B C6orf52 CACNA1I CACNG1 CAPN12 CARD11 CASR CASS4 CCDC122 CCDC178 CCDC85B CCL18 CCL19 CCL20 CCL3 CCL3L3 CCL4 CCL4L2 CD14 CD163 CD180 CD1C CD4 CD84 CDC42EP5 CDH19 CDH2 CDHR2 CDHR5 CDIPT CES1 CES3 CFAP90 CFH CFHR1 CHODL CHRM4 CKM CLDN10 CLDN16 CLDN2 CLDN4 CLDN8 CLEC10A CLEC18A CLEC18C CLIC5 CLRN3 CLSTN2 CMTM3 CNN1 COL1A1 COL22A1 COL9A3 CORO2B COTL1 COX7A1 CPA3 CPAMD8 CPVL CPXM1 CPXM2 CR1L CR2 CRHBP CSF1R CSMD1 CTSC CTXN3 CUBN CXCL2 CYBB CYP11B2 CYP24A1 CYP26A1 CYP26C1 CYP27B1 CYP4A11 CYP4F3 CYP7B1 CYP8B1 DAO DAPL1 DBH DCDC2 DCN DDC DDIT4 DES DGKI DIO1 DIPK1B DLG2 DNASE1L3 DNM1 DOK4 DOK7 DPEP1 DPP10 DPYS DRD2 DUSP4 DYNLT3 EDAR EGFLAM EHF EIF3CL EIF5A2 ENPP5 ENPP6 ENTREP1 EPHA7 EPHB3 EPHB4 ERBB4 ERP27 ERRFI1 ESRRB EYA4 F12 F13A1 F2RL1 FABP3 FABP4 FAM110C FAM174C FAM184A FAM3B FAP FAT3 FBP1 FBXO2 FBXO41 FCAMR FCER1A FCGR1A FCGR2C FGD2 FGF7 FGFR2 FGFR4 FLT3 FMO1 FMO3 FOLR1 FOLR2 FOSB FOXI3 FOXP3 FRAS1 FREM2 FRG2C FTCD FUT6 G6PC1 GAD1 GADD45B GALNT14 GAMT GAPT GATM GBA3 GGT5 GJB1 GLB1L2 GLDC GLI2 GLIPR1 GLYAT GLYATL1 GNPNAT1 GOLIM4 GOLT1A GPD1 GPR34 GPRC6A GPRIN2 GPX3 GRAP GSDME GSTA1 GSTA2 GSTM1 GSTT2B GZMB H1-3 H2BC9 H3C1 H3C7 H4C11 H4C6 HABP2 HAO2 HAVCR1 HAVCR2 HECW1 HEPACAM2 HHAT HHLA2 HLA-DPB1 HLA-DQA1 HLA-DQB1 HLA-DRA HLA-DRB1 HLA-DRB5 HMGCS2 HMGN5 HMOX1 HNF4A HNRNPD HOGA1 HOXA9 HOXD1 HP HPD HPGD HPN HS3ST3A1 HSPB8 ICOSLG IFNA7 IGFBP2 IGFBP3 IGFBP4 IL10RA IL18RAP IL20RA IL34 IL7R INAVA IRX4 ISLR ITGB2 ITGB6 ITGB8 ITM2C IVL IYD JAK3 KCNJ1 KCNJ16 KCNK1 KCNK5 KCNK6 KCNT1 KCP KDELR3 KIRREL2 KL KLF2 KLHL30 KLK4 KNG1 KRT17 KRT19 KRT25 KRT6C KRT7 KRT83 KRT85 LAMA1 LAPTM5 LDHC LDLRAD3 LDLRAD4 LEAP2 LGALS2 LGALS9 LILRB2 LIMD2 LIMS3 LIMS4 LLPH LPAR3 LPCAT2 LRP2 LRRC25 LRRC34 LRRTM4 LST1 LUM LURAP1L LY6E LY6H LY96 LYPD1 MAL2 MCTP2 MDFI ME1 MEIOC MEPE MEST MFHAS1 MFNG MGAM MGST1 MILR1 MIOX MOG MOXD1 MPEG1 MRC2 MS4A4A MS4A6A MS4A7 MSLN MT1E MT1F MT1G MT1H MT1M MT2A MYC MYH11 MYL10 MYL3 MYL5 MYO7B MYOM3 MYORG MYRF NAALADL1 NCAM1 NCF4 NDNF NEBL NELL1 NGEF NKAIN4 NLGN4Y NMRK2 NOX4 NPHS1 NPHS2 NPIPB15 NPNT NR1H4 NR2F1 NRCAM NRTN NTNG2 NUCB2 NUDT14 NUDT8 NUP210L OAS1 OR2L3 OR2L8 OR2W3 OR51A4 OR5AN1 OR5D16 OR5H15 OR6A2 ORAI3 P3H2 PADI1 PAH PCDHB2 PCDHB3 PCSK1N PDZK1IP1 PEBP4 PEMT PHLDA1 PIGR PIK3AP1 PIK3C2G PIPOX PKHD1 PKNOX2 PLA2G12B PLA2G7 PLAGL1 PLCL1 PLG PLK1 PLTP PNLIPRP1 POF1B PPM1E PPP1R3G PRF1 PRKCG PRKCQ PRODH2 PRPH2 PRRG4 PRXL2A PTGFR PTH1R PTN PTPN20 PTPRD PTPRO QPCT QSOX1 RAB3C RAB40A RBM11 RBM38 RBP4 RDH12 REG1A REXO2 RGPD2 RGPD5 RGPD6 RGPD8 RGS7 RHEX RHOH RIMS2 RNASE1 RNF144A RNF166 RNF212 RPL13A RPUSD1 RRAD RRAS RTP3 RUMY4 S100A1 S100A14 SCAMP5 SCN1B SCN4A SCNN1B SEL1L3 SERPINA1 SERPINE1 SFRP1 SH3RF2 SHISA3 SHMT1 SIGLEC1 SIGLEC6 SIK1 SLA SLC10A2 SLC12A1 SLC12A3 SLC13A1 SLC13A2 SLC13A3 SLC16A6 SLC16A9 SLC17A1 SLC17A3 SLC1A3 SLC22A11 SLC22A12 SLC22A2 SLC22A6 SLC22A8 SLC23A1 SLC27A2 SLC28A1 SLC2A2 SLC34A1 SLC34A2 SLC34A3 SLC35F3 SLC36A2 SLC39A5 SLC44A4 SLC47A1 SLC47A2 SLC4A4 SLC5A10 SLC5A12 SLC5A2 SLC67A1 SLC6A13 SLC6A20 SLC7A7 SLC9A3 SLCO2B1 SLCO4C1 SMIM10L2B SMIM22 SMOC2 SNAI3 SOCS1 SOX6 SPAAR SPANXD SPHK1 SPHKAP SPI1 SPINT1 SPMIP6 SPNS2 SPON1 SPON2 SPP1 SPRR3 SRPK3 SRPX2 SSBP1 SSC4D STAB1 STK17B STK32A STOX1 STRIP2 STYX SUCNR1 SUSD2 SYTL5 TAF7L TBC1D10A TDO2 TDRD12 TFAP2D TFPI2 THBS2 THEM6 THEMIS2 TIAM1 TIMM29 TIMP1 TINAG TMEM102 TMEM119 TMEM130 TMEM132E TMEM160 TMEM176A TMEM176B TMEM215 TMEM229B TMEM233 TMEM37 TMEM82 TMEM88 TMEM98 TMPRSS11D TMPRSS4 TMPRSS6 TMTC2 TNFRSF11A TNFRSF12A TNFRSF1B TNFRSF25 TNFSF12 TNFSF8 TOR4A TREH TREM2 TRHDE TRIM15 TRIM50 TRIM6 TRNP1 TRPM3 TRPV4 TSC22D3 TSPAN1 TSPAN18 TSPAN4 TSPO TTYH3 TUBB2B TYROBP UAP1 UBE2U UBQLN3 UBTD1 UGT1A4 UGT1A6 UGT1A7 UGT1A9 UGT2A3 UGT2B7 UGT3A1 USP2 VAMP5 VAMP7 VEPH1 VIL1 VMO1 VNN1 VSIG4 WWC1 XDH XPNPEP2 ZDHHC12 ZFHX4 ZFP57 ZNF208 ZNF556 ZNF587B ZNF99 ZNG1B ZNG1C ZNRD2 ZSCAN31

Column: Table_1.xlsx-Up182_genes-GeneSymbol
Genes (83): ACTG2 ADAMTSL1 ANKRD30A ASAH2 ATP4B BMPR1B C12orf56 C6orf52 CCDC122 CCDC178 CNN1 COL9A3 CORO2B CR1L DES DLG2 DPP10 DRD2 DYNLT3 EIF3CL EYA4 FABP4 FAM184A FGF7 GNPNAT1 GOLIM4 GSTM1 H4C11 HEPACAM2 HMGN5 HNRNPD HP ICOSLG IGFBP3 IL18RAP IVL KRT25 LIMS3 LIMS4 LLPH LPCAT2 LRRC34 MEIOC MEPE MYH11 NELL1 NLGN4Y NUCB2 NUP210L OR5H15 PLCL1 PPM1E PTGFR PTPN20 RAB3C REXO2 RGPD2 RGPD5 RGPD6 RGPD8 RIMS2 RTP3 RUMY4 SIK1 SLC16A6 SSBP1 STK32A STOX1 STYX SYTL5 TAF7L TMEM215 TMPRSS11D UAP1 UBE2U VAMP7 ZNF208 ZNF556 ZNF587B ZNF99 ZNG1B ZNG1C ZSCAN31

Column: Table_1.xlsx-Up_111_known_gene_names-From; Table_1.xlsx-Up_111_known_gene_names-To
Genes (84): ACTG2 ADAMTSL1 ANKRD30A ASAH2 ATP4B BMPR1B C12orf56 C6orf52 CCDC122 CCDC178 CNN1 COL9A3 CORO2B CR1L DES DLG2 DPP10 DRD2 DYNLT3 EIF3CL EYA4 FABP4 FAM184A FGF7 GNPNAT1 GOLIM4 GSTM1 H4C11 HEPACAM2 HMGN5 HNRNPD HP ICOSLG IGFBP3 IL18RAP IVL KRT25 LIMS3 LIMS4 LLPH LOC102724159 LPCAT2 LRRC34 MEIOC MEPE MYH11 NELL1 NLGN4Y NUCB2 NUP210L OR5H15 PLCL1 PPM1E PTGFR PTPN20 RAB3C REXO2 RGPD2 RGPD5 RGPD6 RGPD8 RIMS2 RTP3 RUMY4 SIK1 SLC16A6 SSBP1 STK32A STOX1 STYX SYTL5 TAF7L TMEM215 TMPRSS11D UAP1 UBE2U VAMP7 ZNF208 ZNF556 ZNF587B ZNF99 ZNG1B ZNG1C ZSCAN31

Column: Table_1.xlsx-Up_111GO_9_antibodies-ONTOLOGY
Genes (10): ADAMTSL1 EYA4 FABP4 HP MEIOC NLGN4Y PPM1E PTPN20 RGPD2 RGPD5

Column: Table_1.xlsx-Up_111GO_9_antibodies-ID
Genes (9): ADAMTSL1 EYA4 FABP4 MEIOC NLGN4Y PPM1E PTPN20 RGPD2 RGPD5

Column: Table_1.xlsx-Down608_genes-EnsemblID
Genes (582): A1CF ABCB1 ABCC2 ABLIM1 ABTB3 ACOX2 ACP3 ACP5 ACSF2 ACSM2A ACSM2B ACY3 ADGRE1 ADGRG6 ADM2 AFM AFMID AGMAT AGXT AGXT2 AK4 ALB ALDH1A2 ALDH3B1 ALDH8A1 ALPL AMZ1 ANKS4B ANO9 ANPEP AOAH AOC1 AOX1 APCDD1L APOBEC3A AQP1 AQP2 ARHGAP22 ARHGAP40 ARL4C ART5 ASB16 ASGR2 ASIP ASPA ASS1 ATP6V0E2 BIRC7 BMP6 BOLA1 BPIFB4 BRI3 C1QA C1QB C1QC C1R C1orf116 C1orf210 C4A C4B CACNA1I CACNG1 CAPN12 CARD11 CASR CASS4 CCDC85B CCL18 CCL19 CCL20 CCL3 CCL3L3 CCL4 CCL4L2 CD14 CD163 CD180 CD1C CD4 CD84 CDC42EP5 CDH19 CDH2 CDHR2 CDHR5 CDIPT CES1 CES3 CFAP90 CFH CFHR1 CHODL CHRM4 CKM CLDN10 CLDN16 CLDN2 CLDN4 CLDN8 CLEC10A CLEC18A CLEC18C CLIC5 CLRN3 CLSTN2 CMTM3 COL1A1 COL22A1 COTL1 COX7A1 CPA3 CPAMD8 CPVL CPXM1 CPXM2 CR2 CRHBP CSF1R CSMD1 CTSC CTXN3 CUBN CXCL2 CYBB CYP11B2 CYP24A1 CYP26A1 CYP26C1 CYP27B1 CYP4A11 CYP4F3 CYP7B1 CYP8B1 DAO DAPL1 DBH DCDC2 DCN DDC DDIT4 DGKI DIO1 DIPK1B DNASE1L3 DNM1 DOK4 DOK7 DPEP1 DPYS DUSP4 EDAR EGFLAM EHF EIF5A2 ENPP5 ENPP6 ENTREP1 EPHA7 EPHB3 EPHB4 ERBB4 ERP27 ERRFI1 ESRRB F12 F13A1 F2RL1 FABP3 FAM110C FAM174C FAM3B FAP FAT3 FBP1 FBXO2 FBXO41 FCAMR FCER1A FCGR1A FGD2 FGFR2 FGFR4 FLT3 FMO1 FMO3 FOLR1 FOLR2 FOSB FOXI3 FOXP3 FRAS1 FREM2 FRG2C FTCD FUT6 G6PC1 GAD1 GADD45B GALNT14 GAMT GAPT GATM GBA3 GGT5 GJB1 GLB1L2 GLDC GLI2 GLIPR1 GLYAT GLYATL1 GOLT1A GPD1 GPR34 GPRC6A GPRIN2 GPX3 GRAP GSDME GSTA1 GSTA2 GSTT2B GZMB H1-3 H2BC9 H3C1 H3C7 H4C6 HABP2 HAO2 HAVCR1 HAVCR2 HECW1 HHAT HHLA2 HLA-DPB1 HLA-DQA1 HLA-DQB1 HLA-DRA HLA-DRB1 HLA-DRB5 HMGCS2 HMOX1 HNF4A HOGA1 HOXA9 HOXD1 HPD HPGD HPN HS3ST3A1 HSPB8 IFNA7 IGFBP2 IGFBP4 IL10RA IL20RA IL34 IL7R INAVA IRX4 ISLR ITGB2 ITGB6 ITGB8 ITM2C IYD JAK3 KCNJ1 KCNJ16 KCNK1 KCNK5 KCNK6 KCNT1 KCP KDELR3 KIRREL2 KL KLF2 KLHL30 KLK4 KNG1 KRT17 KRT19 KRT6C KRT7 KRT83 KRT85 LAMA1 LAPTM5 LDHC LDLRAD3 LDLRAD4 LEAP2 LGALS2 LGALS9 LILRB2 LIMD2 LPAR3 LRP2 LRRC25 LRRTM4 LST1 LUM LURAP1L LY6E LY6H LY96 LYPD1 MAL2 MCTP2 MDFI ME1 MEST MFHAS1 MFNG MGAM MGST1 MILR1 MIOX MOG MOXD1 MPEG1 MRC2 MS4A4A MS4A6A MS4A7 MSLN MT1E MT1F MT1G MT1H MT1M MT2A MYC MYL10 MYL3 MYL5 MYO7B MYOM3 MYORG MYRF NAALADL1 NCAM1 NCF4 NDNF NEBL NGEF NKAIN4 NMRK2 NOX4 NPHS1 NPHS2 NPIPB15 NPNT NR1H4 NR2F1 NRCAM NRTN NTNG2 NUDT14 NUDT8 OAS1 OR2L3 OR2L8 OR2W3 OR51A4 OR5AN1 OR5D16 OR6A2 ORAI3 P3H2 PADI1 PAH PCDHB2 PCDHB3 PCSK1N PDZK1IP1 PEBP4 PEMT PHLDA1 PIGR PIK3AP1 PIK3C2G PIPOX PKHD1 PKNOX2 PLA2G12B PLA2G7 PLAGL1 PLG PLK1 PLTP PNLIPRP1 POF1B PPP1R3G PRF1 PRKCG PRKCQ PRODH2 PRPH2 PRRG4 PRXL2A PTH1R PTN PTPRD PTPRO QPCT QSOX1 RAB40A RBM11 RBM38 RBP4 RDH12 REG1A RGS7 RHEX RHOH RNASE1 RNF144A RNF166 RNF212 RPL13A RPUSD1 RRAD RRAS S100A1 S100A14 SCAMP5 SCN1B SCN4A SCNN1B SEL1L3 SERPINA1 SERPINE1 SFRP1 SH3RF2 SHISA3 SHMT1 SIGLEC1 SIGLEC6 SLA SLC10A2 SLC12A1 SLC12A3 SLC13A1 SLC13A2 SLC13A3 SLC16A9 SLC17A1 SLC17A3 SLC1A3 SLC22A11 SLC22A12 SLC22A2 SLC22A6 SLC22A8 SLC23A1 SLC27A2 SLC28A1 SLC2A2 SLC34A1 SLC34A2 SLC34A3 SLC35F3 SLC36A2 SLC39A5 SLC44A4 SLC47A1 SLC47A2 SLC4A4 SLC5A10 SLC5A12 SLC5A2 SLC67A1 SLC6A13 SLC6A20 SLC7A7 SLC9A3 SLCO2B1 SLCO4C1 SMIM10L2B SMIM22 SMOC2 SNAI3 SOCS1 SOX6 SPAAR SPANXD SPHK1 SPHKAP SPI1 SPINT1 SPMIP6 SPNS2 SPON1 SPON2 SPP1 SPRR3 SRPK3 SRPX2 SSC4D STAB1 STK17B STRIP2 SUCNR1 SUSD2 TBC1D10A TDO2 TDRD12 TFAP2D TFPI2 THBS2 THEM6 THEMIS2 TIAM1 TIMM29 TIMP1 TINAG TMEM102 TMEM119 TMEM130 TMEM132E TMEM160 TMEM176A TMEM176B TMEM229B TMEM233 TMEM37 TMEM82 TMEM88 TMEM98 TMPRSS4 TMPRSS6 TMTC2 TNFRSF11A TNFRSF12A TNFRSF1B TNFRSF25 TNFSF12 TNFSF8 TOR4A TREH TREM2 TRHDE TRIM15 TRIM50 TRIM6 TRNP1 TRPM3 TRPV4 TSC22D3 TSPAN1 TSPAN18 TSPAN4 TSPO TTYH3 TUBB2B TYROBP UBQLN3 UBTD1 UGT1A4 UGT1A6 UGT1A7 UGT1A9 UGT2A3 UGT2B7 UGT3A1 USP2 VAMP5 VEPH1 VIL1 VMO1 VNN1 VSIG4 WWC1 XDH XPNPEP2 ZDHHC12 ZFHX4 ZFP57 ZNRD2

Column: Table_1.xlsx-Down608_genes-GeneSymbol
Genes (583): A1CF ABCB1 ABCC2 ABLIM1 ABTB3 ACOX2 ACP3 ACP5 ACSF2 ACSM2A ACSM2B ACY3 ADGRE1 ADGRG6 ADM2 AFM AFMID AGMAT AGXT AGXT2 AK4 ALB ALDH1A2 ALDH3B1 ALDH8A1 ALPL AMZ1 ANKS4B ANO9 ANPEP AOAH AOC1 AOX1 APCDD1L APOBEC3A AQP1 AQP2 ARHGAP22 ARHGAP40 ARL4C ART5 ASB16 ASGR2 ASIP ASPA ASS1 ATP6V0E2 BIRC7 BMP6 BOLA1 BPIFB4 BRI3 C1QA C1QB C1QC C1R C1orf116 C1orf210 C4A C4B CACNA1I CACNG1 CAPN12 CARD11 CASR CASS4 CCDC85B CCL18 CCL19 CCL20 CCL3 CCL3L3 CCL4 CCL4L2 CD14 CD163 CD180 CD1C CD4 CD84 CDC42EP5 CDH19 CDH2 CDHR2 CDHR5 CDIPT CES1 CES3 CFAP90 CFH CFHR1 CHODL CHRM4 CKM CLDN10 CLDN16 CLDN2 CLDN4 CLDN8 CLEC10A CLEC18A CLEC18C CLIC5 CLRN3 CLSTN2 CMTM3 COL1A1 COL22A1 COTL1 COX7A1 CPA3 CPAMD8 CPVL CPXM1 CPXM2 CR2 CRHBP CSF1R CSMD1 CTSC CTXN3 CUBN CXCL2 CYBB CYP11B2 CYP24A1 CYP26A1 CYP26C1 CYP27B1 CYP4A11 CYP4F3 CYP7B1 CYP8B1 DAO DAPL1 DBH DCDC2 DCN DDC DDIT4 DGKI DIO1 DIPK1B DNASE1L3 DNM1 DOK4 DOK7 DPEP1 DPYS DUSP4 EDAR EGFLAM EHF EIF5A2 ENPP5 ENPP6 ENTREP1 EPHA7 EPHB3 EPHB4 ERBB4 ERP27 ERRFI1 ESRRB F12 F13A1 F2RL1 FABP3 FAM110C FAM174C FAM3B FAP FAT3 FBP1 FBXO2 FBXO41 FCAMR FCER1A FCGR1A FCGR2C FGD2 FGFR2 FGFR4 FLT3 FMO1 FMO3 FOLR1 FOLR2 FOSB FOXI3 FOXP3 FRAS1 FREM2 FRG2C FTCD FUT6 G6PC1 GAD1 GADD45B GALNT14 GAMT GAPT GATM GBA3 GGT5 GJB1 GLB1L2 GLDC GLI2 GLIPR1 GLYAT GLYATL1 GOLT1A GPD1 GPR34 GPRC6A GPRIN2 GPX3 GRAP GSDME GSTA1 GSTA2 GSTT2B GZMB H1-3 H2BC9 H3C1 H3C7 H4C6 HABP2 HAO2 HAVCR1 HAVCR2 HECW1 HHAT HHLA2 HLA-DPB1 HLA-DQA1 HLA-DQB1 HLA-DRA HLA-DRB1 HLA-DRB5 HMGCS2 HMOX1 HNF4A HOGA1 HOXA9 HOXD1 HPD HPGD HPN HS3ST3A1 HSPB8 IFNA7 IGFBP2 IGFBP4 IL10RA IL20RA IL34 IL7R INAVA IRX4 ISLR ITGB2 ITGB6 ITGB8 ITM2C IYD JAK3 KCNJ1 KCNJ16 KCNK1 KCNK5 KCNK6 KCNT1 KCP KDELR3 KIRREL2 KL KLF2 KLHL30 KLK4 KNG1 KRT17 KRT19 KRT6C KRT7 KRT83 KRT85 LAMA1 LAPTM5 LDHC LDLRAD3 LDLRAD4 LEAP2 LGALS2 LGALS9 LILRB2 LIMD2 LPAR3 LRP2 LRRC25 LRRTM4 LST1 LUM LURAP1L LY6E LY6H LY96 LYPD1 MAL2 MCTP2 MDFI ME1 MEST MFHAS1 MFNG MGAM MGST1 MILR1 MIOX MOG MOXD1 MPEG1 MRC2 MS4A4A MS4A6A MS4A7 MSLN MT1E MT1F MT1G MT1H MT1M MT2A MYC MYL10 MYL3 MYL5 MYO7B MYOM3 MYORG MYRF NAALADL1 NCAM1 NCF4 NDNF NEBL NGEF NKAIN4 NMRK2 NOX4 NPHS1 NPHS2 NPIPB15 NPNT NR1H4 NR2F1 NRCAM NRTN NTNG2 NUDT14 NUDT8 OAS1 OR2L3 OR2L8 OR2W3 OR51A4 OR5AN1 OR5D16 OR6A2 ORAI3 P3H2 PADI1 PAH PCDHB2 PCDHB3 PCSK1N PDZK1IP1 PEBP4 PEMT PHLDA1 PIGR PIK3AP1 PIK3C2G PIPOX PKHD1 PKNOX2 PLA2G12B PLA2G7 PLAGL1 PLG PLK1 PLTP PNLIPRP1 POF1B PPP1R3G PRF1 PRKCG PRKCQ PRODH2 PRPH2 PRRG4 PRXL2A PTH1R PTN PTPRD PTPRO QPCT QSOX1 RAB40A RBM11 RBM38 RBP4 RDH12 REG1A RGS7 RHEX RHOH RNASE1 RNF144A RNF166 RNF212 RPL13A RPUSD1 RRAD RRAS S100A1 S100A14 SCAMP5 SCN1B SCN4A SCNN1B SEL1L3 SERPINA1 SERPINE1 SFRP1 SH3RF2 SHISA3 SHMT1 SIGLEC1 SIGLEC6 SLA SLC10A2 SLC12A1 SLC12A3 SLC13A1 SLC13A2 SLC13A3 SLC16A9 SLC17A1 SLC17A3 SLC1A3 SLC22A11 SLC22A12 SLC22A2 SLC22A6 SLC22A8 SLC23A1 SLC27A2 SLC28A1 SLC2A2 SLC34A1 SLC34A2 SLC34A3 SLC35F3 SLC36A2 SLC39A5 SLC44A4 SLC47A1 SLC47A2 SLC4A4 SLC5A10 SLC5A12 SLC5A2 SLC67A1 SLC6A13 SLC6A20 SLC7A7 SLC9A3 SLCO2B1 SLCO4C1 SMIM10L2B SMIM22 SMOC2 SNAI3 SOCS1 SOX6 SPAAR SPANXD SPHK1 SPHKAP SPI1 SPINT1 SPMIP6 SPNS2 SPON1 SPON2 SPP1 SPRR3 SRPK3 SRPX2 SSC4D STAB1 STK17B STRIP2 SUCNR1 SUSD2 TBC1D10A TDO2 TDRD12 TFAP2D TFPI2 THBS2 THEM6 THEMIS2 TIAM1 TIMM29 TIMP1 TINAG TMEM102 TMEM119 TMEM130 TMEM132E TMEM160 TMEM176A TMEM176B TMEM229B TMEM233 TMEM37 TMEM82 TMEM88 TMEM98 TMPRSS4 TMPRSS6 TMTC2 TNFRSF11A TNFRSF12A TNFRSF1B TNFRSF25 TNFSF12 TNFSF8 TOR4A TREH TREM2 TRHDE TRIM15 TRIM50 TRIM6 TRNP1 TRPM3 TRPV4 TSC22D3 TSPAN1 TSPAN18 TSPAN4 TSPO TTYH3 TUBB2B TYROBP UBQLN3 UBTD1 UGT1A4 UGT1A6 UGT1A7 UGT1A9 UGT2A3 UGT2B7 UGT3A1 USP2 VAMP5 VEPH1 VIL1 VMO1 VNN1 VSIG4 WWC1 XDH XPNPEP2 ZDHHC12 ZFHX4 ZFP57 ZNRD2

Column: Table_1.xlsx-Down_606_known_gene_name-OFFICIAL_GENE_SYMBOL
Genes (582): A1CF ABCB1 ABCC2 ABLIM1 ABTB3 ACOX2 ACP3 ACP5 ACSF2 ACSM2A ACSM2B ACY3 ADGRE1 ADGRG6 ADM2 AFM AFMID AGMAT AGXT AGXT2 AK4 ALB ALDH1A2 ALDH3B1 ALDH8A1 ALPL AMZ1 ANKS4B ANO9 ANPEP AOAH AOC1 AOX1 APCDD1L APOBEC3A AQP1 AQP2 ARHGAP22 ARHGAP40 ARL4C ART5 ASB16 ASGR2 ASIP ASPA ASS1 ATP6V0E2 BIRC7 BMP6 BOLA1 BPIFB4 BRI3 C1QA C1QB C1QC C1R C1orf116 C1orf210 C4A C4B CACNA1I CACNG1 CAPN12 CARD11 CASR CASS4 CCDC85B CCL18 CCL19 CCL20 CCL3 CCL3L3 CCL4 CCL4L2 CD14 CD163 CD180 CD1C CD4 CD84 CDC42EP5 CDH19 CDH2 CDHR2 CDHR5 CDIPT CES1 CES3 CFAP90 CFH CFHR1 CHODL CHRM4 CKM CLDN10 CLDN16 CLDN2 CLDN4 CLDN8 CLEC10A CLEC18A CLEC18C CLIC5 CLRN3 CLSTN2 CMTM3 COL1A1 COL22A1 COTL1 COX7A1 CPA3 CPAMD8 CPVL CPXM1 CPXM2 CR2 CRHBP CSF1R CSMD1 CTSC CTXN3 CUBN CXCL2 CYBB CYP11B2 CYP24A1 CYP26A1 CYP26C1 CYP27B1 CYP4A11 CYP4F3 CYP7B1 CYP8B1 DAO DAPL1 DBH DCDC2 DCN DDC DDIT4 DGKI DIO1 DIPK1B DNASE1L3 DNM1 DOK4 DOK7 DPEP1 DPYS DUSP4 EDAR EGFLAM EHF EIF5A2 ENPP5 ENPP6 ENTREP1 EPHA7 EPHB3 EPHB4 ERBB4 ERP27 ERRFI1 ESRRB F12 F13A1 F2RL1 FABP3 FAM110C FAM174C FAM3B FAP FAT3 FBP1 FBXO2 FBXO41 FCAMR FCER1A FCGR1A FCGR2C FGD2 FGFR2 FGFR4 FLT3 FMO1 FMO3 FOLR1 FOLR2 FOSB FOXI3 FOXP3 FRAS1 FREM2 FRG2C FTCD FUT6 G6PC1 GAD1 GADD45B GALNT14 GAMT GAPT GATM GBA3 GGT5 GJB1 GLB1L2 GLDC GLI2 GLIPR1 GLYAT GLYATL1 GOLT1A GPD1 GPR34 GPRC6A GPRIN2 GPX3 GRAP GSDME GSTA1 GSTA2 GSTT2B GZMB H1-3 H2BC9 H3C1 H3C7 H4C6 HABP2 HAO2 HAVCR1 HAVCR2 HECW1 HHAT HHLA2 HLA-DPB1 HLA-DQA1 HLA-DQB1 HLA-DRA HLA-DRB1 HLA-DRB5 HMGCS2 HMOX1 HNF4A HOGA1 HOXA9 HOXD1 HPD HPGD HPN HS3ST3A1 HSPB8 IFNA7 IGFBP2 IGFBP4 IL10RA IL20RA IL34 IL7R INAVA IRX4 ISLR ITGB2 ITGB6 ITGB8 ITM2C IYD JAK3 KCNJ1 KCNJ16 KCNK1 KCNK5 KCNK6 KCNT1 KCP KDELR3 KIRREL2 KL KLF2 KLHL30 KLK4 KNG1 KRT17 KRT19 KRT6C KRT7 KRT83 KRT85 LAMA1 LAPTM5 LDHC LDLRAD3 LDLRAD4 LEAP2 LGALS2 LGALS9 LILRB2 LIMD2 LPAR3 LRP2 LRRC25 LRRTM4 LST1 LUM LURAP1L LY6E LY6H LY96 LYPD1 MAL2 MCTP2 MDFI ME1 MEST MFHAS1 MFNG MGAM MGST1 MILR1 MIOX MOG MOXD1 MPEG1 MRC2 MS4A4A MS4A6A MS4A7 MSLN MT1E MT1F MT1G MT1H MT1M MT2A MYC MYL10 MYL3 MYL5 MYO7B MYOM3 MYORG MYRF NAALADL1 NCAM1 NCF4 NDNF NEBL NGEF NKAIN4 NMRK2 NOX4 NPHS1 NPHS2 NPIPB15 NPNT NR1H4 NR2F1 NRCAM NRTN NTNG2 NUDT14 NUDT8 OAS1 OR2L3 OR2L8 OR2W3 OR51A4 OR5AN1 OR5D16 OR6A2 ORAI3 P3H2 PADI1 PAH PCDHB2 PCDHB3 PCSK1N PDZK1IP1 PEBP4 PEMT PHLDA1 PIGR PIK3AP1 PIK3C2G PIPOX PKHD1 PKNOX2 PLA2G12B PLA2G7 PLAGL1 PLG PLK1 PLTP PNLIPRP1 POF1B PPP1R3G PRF1 PRKCG PRKCQ PRODH2 PRPH2 PRRG4 PRXL2A PTH1R PTN PTPRD PTPRO QPCT QSOX1 RAB40A RBM11 RBM38 RBP4 RDH12 REG1A RGS7 RHEX RHOH RNASE1 RNF144A RNF166 RNF212 RPL13A RPUSD1 RRAD RRAS S100A1 S100A14 SCAMP5 SCN1B SCN4A SCNN1B SEL1L3 SERPINA1 SERPINE1 SFRP1 SH3RF2 SHISA3 SHMT1 SIGLEC1 SIGLEC6 SLA SLC10A2 SLC12A1 SLC12A3 SLC13A1 SLC13A2 SLC13A3 SLC16A9 SLC17A1 SLC17A3 SLC1A3 SLC22A11 SLC22A12 SLC22A2 SLC22A6 SLC22A8 SLC23A1 SLC27A2 SLC28A1 SLC2A2 SLC34A1 SLC34A2 SLC34A3 SLC35F3 SLC36A2 SLC39A5 SLC44A4 SLC47A1 SLC47A2 SLC4A4 SLC5A10 SLC5A12 SLC5A2 SLC67A1 SLC6A13 SLC6A20 SLC7A7 SLC9A3 SLCO2B1 SLCO4C1 SMIM10L2B SMIM22 SMOC2 SNAI3 SOCS1 SOX6 SPAAR SPANXD SPHK1 SPHKAP SPI1 SPINT1 SPNS2 SPON1 SPON2 SPP1 SPRR3 SRPK3 SRPX2 SSC4D STAB1 STK17B STRIP2 SUCNR1 SUSD2 TBC1D10A TDO2 TDRD12 TFAP2D TFPI2 THBS2 THEM6 THEMIS2 TIAM1 TIMM29 TIMP1 TINAG TMEM102 TMEM119 TMEM130 TMEM132E TMEM160 TMEM176A TMEM176B TMEM229B TMEM233 TMEM37 TMEM82 TMEM88 TMEM98 TMPRSS4 TMPRSS6 TMTC2 TNFRSF11A TNFRSF12A TNFRSF1B TNFRSF25 TNFSF12 TNFSF8 TOR4A TREH TREM2 TRHDE TRIM15 TRIM50 TRIM6 TRNP1 TRPM3 TRPV4 TSC22D3 TSPAN1 TSPAN18 TSPAN4 TSPO TTYH3 TUBB2B TYROBP UBQLN3 UBTD1 UGT1A4 UGT1A6 UGT1A7 UGT1A9 UGT2A3 UGT2B7 UGT3A1 USP2 VAMP5 VEPH1 VIL1 VMO1 VNN1 VSIG4 WWC1 XDH XPNPEP2 ZDHHC12 ZFHX4 ZFP57 ZNRD2
